Paper: PMC6441842 (part 1 of 3)
Gene lists read by software from the paper's tables and supplementary files (Rummagene). Names were converted to human gene symbols, whatever the organism studied; row order is not kept.

Column: NIHMS1523310-supplement-2.xlsx-ACC-ensembl; NIHMS1523310-supplement-2.xlsx-BLCA-ensembl; NIHMS1523310-supplement-2.xlsx-BRCA-ensembl; NIHMS1523310-supplement-2.xlsx-CESC-ensembl; NIHMS1523310-supplement-2.xlsx-CHOL-ensembl; and 27 more
Caption: (log2FC) and significance values (p values) used to determine the scores, are presented in **Table S2**
Genes (1658): A1BG, A2M, A2ML1, AADACL2, ABHD15, ABHD17A, ABHD17B, ABHD18, ABI3BP, ACAN, ACE, ACE2, ACHE, ACP3, ACP7, ACRBP, ADA2, ADAM12, ADAM23, ADAM28, ADAM9, ADAMDEC1, ADAMTS1, ADAMTS10, ADAMTS12, ADAMTS13, ADAMTS14, ADAMTS15, ADAMTS16, ADAMTS17, ADAMTS18, ADAMTS19, ADAMTS2, ADAMTS20, ADAMTS3, ADAMTS4, ADAMTS5, ADAMTS6, ADAMTS7, ADAMTS8, ADAMTS9, ADAMTSL1, ADAMTSL2, ADAMTSL3, ADAMTSL4, ADAMTSL5, ADCK1, ADCYAP1, ADGRE3, ADGRE5, ADGRF1, ADGRG1, ADIPOQ, ADM, ADM2, ADM5, ADPGK, AEBP1, AFM, AFP, AGER, AGR2, AGRN, AGRP, AGT, AHSG, ALB, ALCAM, ALKAL1, ALKAL2, AMBN, AMBP, AMELX, AMELY, AMH, AMTN, AMY1A, AMY1B, AMY1C, AMY2A, AMY2B, ANG, ANGPT1, ANGPT2, ANGPT4, ANGPTL1, ANGPTL2, ANGPTL3, ANGPTL4, ANGPTL5, ANGPTL6, ANGPTL7, ANGPTL8, ANOS1, ANTXR2, AOAH, AOC1, APCS, APELA, APLN, APOA1, APOA2, APOA4, APOA5, APOB, APOC1, APOC2, APOC3, APOC4, APOD, APOE, APOF, APOH, APOL1, APOL4, APOM, APOO, ARB2A, ARSF, ARSI, ARSJ, ARSK, ART5, ARTN, ASIP, ASPN, ATRN, AVP, AZGP1, B2M, BCAN, BCHE, BDNF, BGLAP, BGN, BLTP2, BMP1, BMP10, BMP15, BMP2, BMP3, BMP4, BMP5, BMP6, BMP7, BMP8A, BMP8B, BMPER, BPI, BPIFA1, BPIFA2, BPIFA3, BPIFB1, BPIFB2, BPIFB3, BPIFB4, BPIFB6, BPIFC, BRINP2, BRINP3, BSPH1, BTBD17, BTC, BTD, BTN1A1, C14orf93, C15orf61, C16orf89, C17orf67, C18orf54, C1QA, C1QB, C1QC, C1QL1, C1QL2, C1QL3, C1QL4, C1QTNF1, C1QTNF12, C1QTNF2, C1QTNF3, C1QTNF4, C1QTNF5, C1QTNF6, C1QTNF7, C1QTNF8, C1QTNF9, C1QTNF9B, C1R, C1RL, C1orf54, C1orf56, C2, C2orf66, C2orf69, C3, C4A, C4B, C4BPA, C4BPB, C5, C5orf46, C6, C6orf120, C6orf15, C6orf58, C7, C8A, C8B, C8G, C9, CA11, CA6, CALCA, CALCB, CALR, CALU, CAMP, CARTPT, CBLIF, CBLN1, CBLN2, CBLN3, CBLN4, CCBE1, CCDC126, CCDC134, CCDC3, CCDC70, CCDC80, CCER2, CCK, CCL1, CCL11, CCL13, CCL14, CCL15, CCL16, CCL17, CCL18, CCL19, CCL2, CCL20, CCL21, CCL22, CCL23, CCL24, CCL25, CCL26, CCL27, CCL28, CCL3, CCL3L3, CCL4, CCL4L2, CCL5, CCL7, CCL8, CCN1, CCN2, CCN3, CCN4, CCN5, CCN6, CD14, CD163, CD163L1, CD164, CD200R1, CD40, CD55, CD59, CD5L, CD6, CD8A, CD8B, CDCP1, CDCP2, CDNF, CDSN, CEACAM1, CEACAM16, CEL, CELA1, CELA2A, CELA2B, CEMIP, CER1, CES4A, CES5A, CETP, CFB, CFC1, CFC1B, CFD, CFH, CFHR1, CFHR2, CFHR3, CFHR4, CFHR5, CFI, CFP, CGA, CGB1, CGB2, CGB3, CGB5, CGB7, CGB8, CGREF1, CHAD, CHADL, CHGA, CHGB, CHI3L1, CHI3L2, CHIA, CHID1, CHIT1, CHL1, CHRD, CHRDL1, CHRDL2, CILP, CILP2, CLCA1, CLCA2, CLCA4, CLCF1, CLEC11A, CLEC18A, CLEC18B, CLEC18C, CLEC19A, CLEC3A, CLEC3B, CLPS, CLPSL1, CLPSL2, CLU, CLUL1, CMA1, CNDP1, CNPY4, CNTN4, CNTNAP3, COCH, COL10A1, COL11A1, COL11A2, COL12A1, COL14A1, COL15A1, COL16A1, COL18A1, COL19A1, COL1A1, COL1A2, COL20A1, COL21A1, COL22A1, COL24A1, COL26A1, COL27A1, COL28A1, COL2A1, COL3A1, COL4A1, COL4A2, COL4A3, COL4A4, COL4A5, COL4A6, COL5A1, COL5A2, COL5A3, COL6A1, COL6A2, COL6A3, COL6A5, COL6A6, COL7A1, COL8A1, COL8A2, COL9A1, COL9A2, COL9A3, COLEC10, COLEC11, COMP, CORT, CP, CPA1, CPA2, CPA4, CPA5, CPA6, CPAMD8, CPB1, CPB2, CPE, CPN1, CPN2, CPQ, CPXM1, CPXM2, CPZ, CR1L, CRB1, CRB2, CREG1, CREG2, CRELD2, CRH, CRHBP, CRIM1, CRISP2, CRISP3, CRISPLD1, CRISPLD2, CRLF1, CRLF2, CRP, CRTAC1, CRTAP, CSF1, CSF2, CSF2RA, CSF3, CSF3R, CSH1, CSH2, CSHL1, CSN1S1, CSN2, CSN3, CST1, CST2, CST3, CST4, CST5, CST6, CST7, CST8, CST9, CST9L, CSTL1, CTHRC1, CTRB1, CTRB2, CTSB, CTSD, CX3CL1, CXADR, CXCL1, CXCL10, CXCL11, CXCL12, CXCL13, CXCL14, CXCL16, CXCL17, CXCL2, CXCL3, CXCL5, CXCL6, CXCL8, CXCL9, CYB5D2, CYTL1, DAG1, DAND5, DCD, DCN, DDR1, DEFA1, DEFA1B, DEFA3, DEFA4, DEFA5, DEFA6, DEFB1, DEFB103A, DEFB103B, DEFB104A, DEFB104B, DEFB105A, DEFB105B, DEFB106A, DEFB106B, DEFB107A, DEFB107B, DEFB108B, DEFB110, DEFB112, DEFB113, DEFB114, DEFB115, DEFB116, DEFB118, DEFB119, DEFB121, DEFB123, DEFB124, DEFB125, DEFB126, DEFB127, DEFB128, DEFB129, DEFB130A, DEFB130B, DEFB131A, DEFB131B, DEFB132, DEFB134, DEFB135, DEFB136, DEFB4A, DEFB4B, DHH, DHRS11, DHRS13, DHRS4L2, DHRS7C, DIPK2A, DIPK2B, DKK1, DKK2, DKK3, DKK4, DKKL1, DMBT1, DMKN, DMP1, DNASE1, DNASE1L2, DNASE1L3, DPP7, DPT, DRAXIN, DSCAM, DSPP, EBI3, ECM1, ECM2, ECRG4, EDDM3A, EDDM3B, EDIL3, EDN1, EDN2, EDN3, EFEMP1, EFEMP2, EFNA1, EFNA4, EGFL6, EGFL7, EGFL8, EGFLAM, EGFR, ELN, ELSPBP1, EMC10, EMCN, EMID1, EMILIN1, EMILIN2, EMILIN3, ENAM, ENDOD1, ENDOU, ENHO, ENPP2, ENPP5, ENTPD5, EPDR1, EPGN, EPHA10, EPHA3, EPHB6, EPHX3, EPO, EPOR, EPPIN, EPYC, ERBB3, EREG, ERFE, ERVH48-1, ESM1, EYS, F10, F11, F12, F13B, F2, F3, F5, F7, F8, F9, FAM131A, FAM180A, FAM20A, FAM20C, FAM24A, FAM24B, FAM3A, FAM3B, FAM3C, FAM3D, FAS, FBLN1, FBLN2, FBLN5, FBLN7, FBN1, FBN2, FBN3, FCAR, FCGBP, FCGR3A, FCGR3B, FCMR, FCN1, FCN2, FCN3, FDCSP, FETUB, FGA, FGB, FGF10, FGF17, FGF18, FGF19, FGF21, FGF22, FGF23, FGF3, FGF4, FGF5, FGF6, FGF7, FGF8, FGFBP1, FGFBP2, FGFBP3, FGFR2, FGFR3, FGFR4, FGG, FGL1, FGL2, FIBIN, FJX1, FLRT1, FLRT2, FLRT3, FLT1, FLT3LG, FLT4, FMOD, FN1, FNDC1, FNDC5, FNDC7, FOLR1, FOLR2, FOLR3, FREM1, FREM3, FREY1, FRZB, FSHB, FST, FSTL1, FSTL3, FSTL4, FSTL5, FUCA2, FURIN, GABBR1, GAL, GALP, GAS6, GASK1A, GAST, GATD1, GC, GCG, GDF10, GDF11, GDF15, GDF2, GDF3, GDF5, GDF6, GDF7, GDF9, GDNF, GFOD1, GFOD2, GFRA4, GGH, GH1, GH2, GHR, GHRH, GHRL, GIP, GKN1, GKN2, GLB1L, GLB1L2, GLT1D1, GNAS, GNLY, GNPTG, GNRH1, GNRH2, GP2, GPC1, GPC2, GPC3, GPC4, GPC5, GPC6, GPHA2, GPHB5, GPLD1, GPR15LG, GPX3, GPX5, GPX6, GPX7, GREM1, GREM2, GRN, GRP, GSN, GUCA2A, GUCA2B, GZMA, GZMK, GZMM, HABP2, HAMP, HAPLN2, HAPLN3, HAPLN4, HBEGF, HEG1, HGFAC, HHIP, HHIPL1, HHIPL2, HHLA1, HLA-C, HMCN1, HMCN2, HMSD, HP, HPR, HPSE, HPSE2, HPX, HRG, HSD11B1L, HSD17B11, HSD17B13, HSPG2, HTN1, HTN3, HTRA1, HTRA3, HTRA4, HYAL1, HYAL3, IAPP, IBSP, ICOS, IFI30, IFNA1, IFNA10, IFNA13, IFNA14, IFNA16, IFNA17, IFNA2, IFNA21, IFNA4, IFNA5, IFNA6, IFNA7, IFNA8, IFNAR2, IFNB1, IFNE, IFNG, IFNK, IFNL1, IFNL2, IFNL3, IFNL4, IFNW1, IGF1, IGF2, IGFALS, IGFBP1, IGFBP2, IGFBP3, IGFBP4, IGFBP5, IGFBP6, IGFBP7, IGFBPL1, IGFL1, IGFL2, IGFL3, IGFL4, IGIP, IGLL1, IGLL5, IGLON5, IGSF1, IGSF10, IGSF21, IHH, IL10, IL11, IL12A, IL12B, IL13, IL15, IL15RA, IL17A, IL17B, IL17C, IL17D, IL17F, IL17RA, IL17RB, IL17RE, IL18BP, IL19, IL1R1, IL1R2, IL1RAP, IL1RN, IL2, IL20, IL21, IL22, IL22RA2, IL23A, IL24, IL25, IL26, IL27, IL3, IL31, IL32, IL33R, IL34, IL4, IL40, IL4R, IL5, IL6, IL6R, IL6ST, IL7, IL7R, IL9, IL9R, IMPG1, INHA, INHBA, INHBB, INHBC, INHBE, INS, INSL3, INSL4, INSL5, INSL6, ISLR, ISM1, ISM2, ITFG1, ITGBL1, ITIH1, ITIH2, ITIH3, ITIH4, ITIH5, ITIH6, ITLN1, ITLN2, IZUMO4, JAM3, JCHAIN, KAZALD1, KCP, KDR, KERA, KIRREL3, KISS1, KITLG, KL, KLK10, KLK11, KLK12, KLK13, KLK14, KLK15, KLK3, KLK4, KLK5, KLK6, KLK7, KLK8, KLK9, KLKB1, KNG1, KRTDAP, LACRT, LAIR2, LALBA, LAMA1, LAMA2, LAMA3, LAMA4, LAMA5, LAMB1, LAMB2, LAMB3, LAMB4, LAMC1, LAMC2, LAMC3, LBP, LCAT, LCN1, LCN10, LCN12, LCN15, LCN2, LCN6, LCN8, LCN9, LEAP2, LECT2, LEFTY1, LEFTY2, LEP, LEPR, LGALS3BP, LGI1, LGI2, LGI3, LGI4, LHB, LIF, LIFR, LILRA2, LILRA5, LILRB1, LIPC, LIPF, LIPG, LIPH, LIPI, LIPK, LIPM, LIPN, LOX, LOXL1, LOXL2, LOXL3, LOXL4, LPL, LPO, LRCH3, LRG1, LRP8, LRRC17, LTA, LTBP1, LTBP2, LTBP3, LTBP4, LTF, LUM, LUZP2, LY6G5B, LY6G5C, LY6K, LY86, LY96, LYG1, LYG2, LYNX1, LYPD6, LYPD8, LYZ, LYZL1, LYZL2, LYZL4, LYZL6, MAMDC2, MAN2B2, MANF, MASP1, MASP2, MATN1, MATN2, MATN3, MATN4, MBL2, MDK, MEGF6, MEP1B, MEPE, MET, METRN, METRNL, METTL24, MFAP2, MFAP4, MFAP5, MFGE8, MGP, MIA, MLN, MMP1, MMP10, MMP11, MMP12, MMP13, MMP16, MMP17, MMP19, MMP2, MMP20, MMP21, MMP24, MMP25, MMP26, MMP28, MMP3, MMP7, MMP8, MMP9, MMRN1, MMRN2, MR1, MSLN, MSMB, MST1, MSTN, MUC1, MUC13, MUC15, MUC17, MUC19, MUC2, MUC20, MUC3A, MUC4, MUC5AC, MUC5B, MUC6, MUC7, MUCL1, MXRA5, MYDGF, MYOC, MZB1, NAPSA, NCAM1, NCAN, NDNF, NDP, NECTIN1, NECTIN4, NELL1, NELL2, NENF, NETO1, NGF, NGRN, NHLRC3, NICOL1, NID1, NID2, NMB, NMS, NMU, NODAL, NOG, NOTUM, NPC2, NPFF, NPIPB15, NPIPB7, NPNT, NPPA, NPPB, NPPC, NPS, NPTX2, NPVF, NPW, NPY, NRCAM, NRP1, NRP2, NRTN, NTF3, NTF4, NTN1, NTN3, NTN4, NTN5, NTS, NUCB1, NUCB2, NXPE1, NXPE3, NXPE4, NXPH1, NXPH2, NXPH3, NXPH4, NYX, OBP2A, OBP2B, OC90, ODAM, ODAPH, OGN, OLFM1, OLFM2, OLFM3, OLFM4, OLFML1, OLFML2A, OLFML2B, OLFML3, OMD, OOSP2, OPRPN, OPTC, ORM1, ORM2, OSCAR, OSM, OSTN, OTOA, OTOG, OTOGL, OTOL1, OTOR, OTOS, OVCH1, OVCH2, OXT, P3H1, PAEP, PAM, PAMR1, PAPLN, PAPPA, PAPPA2, PATE1, PATE2, PATE3, PATE4, PCDH15, PCDHA1, PCDHA10, PCDHA6, PCOLCE, PCOLCE2, PCSK1N, PCSK5, PCSK6, PCSK9, PCYOX1L, PDCD1LG2, PDGFA, PDGFB, PDGFC, PDGFD, PDGFRL, PDYN, PENK, PF4, PF4V1, PGA3, PGA4, PGA5, PGC, PGF, PGLYRP1, PGLYRP2, PGLYRP3, PGLYRP4, PI15, PI16, PI3, PIGBOS1, PIGR, PILRA, PINLYP, PIP, PKDCC, PLA1A, PLA2G10, PLA2G12A, PLA2G12B, PLA2G15, PLA2G1B, PLA2G2A, PLA2G2C, PLA2G2D, PLA2G2E, PLA2G2F, PLA2G3, PLA2G5, PLA2G7, PLA2R1, PLAC1, PLAC9, PLAT, PLAU, PLAUR, PLG, PLGLB1, PLGLB2, PLTP, PLXDC1, PLXNB1, PM20D1, PMCH, PMEL, PNLIP, PNLIPRP1, PNLIPRP2, PNLIPRP3, PNOC, PODN, PODNL1, POMC, PON1, PON3, POSTN, PPBP, PPT1, PPY, PRADC1, PRAP1, PRB1, PRB2, PRB3, PRB4, PRCD, PRELP, PRF1, PRG2, PRG4, PRH1, PRH2, PRL, PRLH, PRLR, PROC, PROK1, PROK2, PROS1, PROZ, PRR27, PRR4, PRSS1, PRSS12, PRSS2, PRSS22, PRSS23, PRSS27, PRSS3, PRSS33, PRSS35, PRSS36, PRSS37, PRSS38, PRSS48, PRSS51, PRSS53, PRSS54, PRSS57, PRSS58, PRSS8, PSAP, PSAPL1, PSG1, PSG11, PSG2, PSG3, PSG4, PSG5, PSG6, PSG7, PSG8, PSG9, PSORS1C2, PSPN, PTGDS, PTH, PTH2, PTHLH, PTN, PTPRZ1, PTX3, PTX4, PVR, PXDN, PXDNL, PYY, PZP, QPCT, QRFP, QSOX1, QSOX2, R3HDML, RAET1E, RAET1G, RARRES2, RBP3, RBP4, REG1A, REG1B, REG3A, REG3G, REG4, RELN, REN, RESP18, RETN, RETNLB, RLN1, RLN2, RLN3, RNASE1, RNASE10, RNASE11, RNASE12, RNASE13, RNASE3, RNASE4, RNASE6, RNASE7, RNASE8, RNASE9, RNASET2, RNLS, RS1, RSPO1, RSPO2, RSPO3, RSPO4, RSPRY1, RTBDN, SAA1, SAA2, SAA4, SBSN, SBSPON, SCG2, SCG3, SCG5, SCGB1A1, SCGB1C1, SCGB1D1, SCGB1D2, SCGB1D4, SCGB2B2, SCGB3A1, SCGB3A2, SCN1B, SCPEP1, SCRG1, SCT, SCUBE1, SCUBE2, SCUBE3, SDC1, SDC4, SDF2, SECTM1, SELENOP, SEMA3A, SEMA3B, SEMA3C, SEMA3D, SEMA3E, SEMA3F, SEMA3G, SEMG1, SEMG2, SERPINA1, SERPINA10, SERPINA11, SERPINA12, SERPINA3, SERPINA4, SERPINA5, SERPINA6, SERPINA7, SERPINA9, SERPINB2, SERPINC1, SERPINE1, SERPINE2, SERPINE3, SERPINF1, SERPINF2, SERPING1, SERPINI1, SERPINI2, SFRP1, SFRP2, SFRP4, SFRP5, SFTA2, SFTPA1, SFTPA2, SFTPB, SFTPD, SHBG, SHH, SIAE, SIGLEC1, SIGLEC10, SIGLEC6, SIRPD, SLAMF1, SLIT1, SLIT2, SLIT3, SLITRK1, SLPI, SLURP1, SMIM29, SMIM43, SMOC1, SMOC2, SMPD1, SMPDL3A, SMPDL3B, SMR3A, SMR3B, SNED1, SOD3, SOFU1, SORL1, SOST, SOSTDC1, SPACA5, SPACA5B, SPACA7, SPAG11A, SPAG11B, SPARC, SPARCL1, SPATA20, SPATA6, SPINK1, SPINK13, SPINK14, SPINK2, SPINK4, SPINK5, SPINK6, SPINK7, SPINK8, SPINK9, SPINT1, SPINT3, SPINT4, SPMIP8, SPOCK1, SPOCK2, SPOCK3, SPON1, SPON2, SPP1, SPP2, SPRING1, SPX, SRGN, SRPX2, SSC4D, SSC5D, SST, STATH, STC1, STC2, SUSD4, SVEP1, TAC1, TAC3, TAC4, TAFA1, TAFA3, TAFA4, TCN1, TCN2, TCTN1, TECTA, TECTB, TEK, TEX101, TEX264, TF, TFF1, TFF2, TFF3, TFPI, TFPI2, TG, TGFA, TGFB1, TGFB2, TGFB3, TGFBI, TGFBR3, THBS4, THEM6, THPO, THSD1, THSD4, THSD7A, TIMP1, TIMP2, TIMP3, TIMP4, TINAGL1, TLL1, TLL2, TMEFF2, TMEM25, TNC, TNFRSF11B, TNFRSF18, TNFRSF1A, TNFRSF1B, TNFRSF25, TNFRSF6B, TNN, TNR, TNXB, TOR2A, TPSAB1, TPSB2, TPSD1, TREM1, TREM2, TREML4, TRH, TSHB, TSKU, TSLP, TSPEAR, TTR, TWSG1, TXNDC16, UCMA, UCN, UCN2, UCN3, ULBP2, UMOD, UQCC6, USH2A, UTS2, UTS2B, VASN, VCAN, VEGFA, VEGFB, VEGFC, VEGFD, VGF, VIP, VIT, VMO1, VSTM1, VSTM2A, VSTM4, VTN, VWA1, VWA2, VWA3A, VWA5B1, VWA7, VWA8, VWC2, VWC2L, VWCE, VWDE, VWF, WFDC1, WFDC10A, WFDC10B, WFDC11, WFDC12, WFDC13, WFDC2, WFDC3, WFDC5, WFDC6, WFDC8, WFDC9, WFIKKN1, WFIKKN2, WIF1, WNT1, WNT10A, WNT10B, WNT11, WNT16, WNT2, WNT2B, WNT3, WNT3A, WNT4, WNT5A, WNT5B, WNT6, WNT7A, WNT7B, WNT8A, WNT8B, WNT9A, WNT9B, XCL1, XCL2, ZG16, ZG16B, ZP1, ZP2, ZP3, ZP4, ZPBP, ZPBP2

Column: NIHMS1523310-supplement-2.xlsx-ACC-gene_name; NIHMS1523310-supplement-2.xlsx-BLCA-gene_name; NIHMS1523310-supplement-2.xlsx-BRCA-gene_name; NIHMS1523310-supplement-2.xlsx-CESC-gene_name; NIHMS1523310-supplement-2.xlsx-CHOL-gene_name; and 27 more
Caption: (log2FC) and significance values (p values) used to determine the scores, are presented in **Table S2**
Genes (1659): A1BG, A2M, A2ML1, AADACL2, ABHD15, ABHD17A, ABHD17B, ABHD18, ABI3BP, ACAN, ACE, ACE2, ACHE, ACP3, ACP7, ACRBP, ADA2, ADAM12, ADAM23, ADAM28, ADAM9, ADAMDEC1, ADAMTS1, ADAMTS10, ADAMTS12, ADAMTS13, ADAMTS14, ADAMTS15, ADAMTS16, ADAMTS17, ADAMTS18, ADAMTS19, ADAMTS2, ADAMTS20, ADAMTS3, ADAMTS4, ADAMTS5, ADAMTS6, ADAMTS7, ADAMTS8, ADAMTS9, ADAMTSL1, ADAMTSL2, ADAMTSL3, ADAMTSL4, ADAMTSL5, ADCK1, ADCYAP1, ADGRE3, ADGRE5, ADGRF1, ADGRG1, ADIPOQ, ADM, ADM2, ADM5, ADPGK, AEBP1, AFM, AFP, AGER, AGR2, AGRN, AGRP, AGT, AHSG, ALB, ALCAM, ALKAL1, ALKAL2, AMBN, AMBP, AMELX, AMELY, AMH, AMTN, AMY1A, AMY1B, AMY1C, AMY2A, AMY2B, ANG, ANGPT1, ANGPT2, ANGPT4, ANGPTL1, ANGPTL2, ANGPTL3, ANGPTL4, ANGPTL5, ANGPTL6, ANGPTL7, ANGPTL8, ANOS1, ANTXR2, AOAH, AOC1, APCS, APELA, APLN, APOA1, APOA2, APOA4, APOA5, APOB, APOC1, APOC2, APOC3, APOC4, APOD, APOE, APOF, APOH, APOL1, APOL4, APOM, APOO, ARB2A, ARSF, ARSI, ARSJ, ARSK, ART5, ARTN, ASIP, ASPN, ATRN, AVP, AZGP1, B2M, BCAN, BCHE, BDNF, BGLAP, BGN, BLTP2, BMP1, BMP10, BMP15, BMP2, BMP3, BMP4, BMP5, BMP6, BMP7, BMP8A, BMP8B, BMPER, BPI, BPIFA1, BPIFA2, BPIFA3, BPIFB1, BPIFB2, BPIFB3, BPIFB4, BPIFB6, BPIFC, BRINP2, BRINP3, BSPH1, BTBD17, BTC, BTD, BTN1A1, C14orf93, C15orf61, C16orf89, C17orf67, C18orf54, C1QA, C1QB, C1QC, C1QL1, C1QL2, C1QL3, C1QL4, C1QTNF1, C1QTNF12, C1QTNF2, C1QTNF3, C1QTNF4, C1QTNF5, C1QTNF6, C1QTNF7, C1QTNF8, C1QTNF9, C1QTNF9B, C1R, C1RL, C1orf54, C1orf56, C2, C2orf66, C2orf69, C3, C4A, C4B, C4BPA, C4BPB, C5, C5orf46, C6, C6orf120, C6orf15, C6orf58, C7, C8A, C8B, C8G, C9, CA11, CA6, CALCA, CALCB, CALR, CALU, CAMP, CARTPT, CBLN1, CBLN2, CBLN3, CBLN4, CCBE1, CCDC126, CCDC134, CCDC3, CCDC70, CCDC80, CCER2, CCK, CCL1, CCL11, CCL13, CCL14, CCL15, CCL16, CCL17, CCL18, CCL19, CCL2, CCL20, CCL21, CCL22, CCL23, CCL24, CCL25, CCL26, CCL27, CCL28, CCL3, CCL3L3, CCL4, CCL4L2, CCL5, CCL7, CCL8, CCN1, CCN2, CCN4, CCN5, CCN6, CD14, CD163, CD163L1, CD164, CD200R1, CD40, CD55, CD59, CD5L, CD6, CD8A, CD8B, CDCP1, CDCP2, CDNF, CDSN, CEACAM1, CEACAM16, CEL, CELA1, CELA2A, CELA2B, CEMIP, CER1, CES4A, CES5A, CETP, CFB, CFC1, CFC1B, CFD, CFH, CFHR1, CFHR2, CFHR3, CFHR4, CFHR5, CFI, CFP, CGA, CGB1, CGB2, CGB3, CGB5, CGB7, CGB8, CGREF1, CHAD, CHADL, CHGA, CHGB, CHI3L1, CHI3L2, CHIA, CHID1, CHIT1, CHL1, CHRD, CHRDL1, CHRDL2, CILP, CILP2, CLCA1, CLCA2, CLCA4, CLCF1, CLEC11A, CLEC18A, CLEC18B, CLEC18C, CLEC19A, CLEC3A, CLEC3B, CLPS, CLPSL1, CLPSL2, CLU, CLUL1, CMA1, CNDP1, CNPY4, CNTN4, CNTNAP3, COCH, COL10A1, COL11A1, COL11A2, COL12A1, COL14A1, COL15A1, COL16A1, COL18A1, COL19A1, COL1A1, COL1A2, COL20A1, COL21A1, COL22A1, COL24A1, COL26A1, COL27A1, COL28A1, COL2A1, COL3A1, COL4A1, COL4A2, COL4A3, COL4A4, COL4A5, COL4A6, COL5A1, COL5A2, COL5A3, COL6A1, COL6A2, COL6A3, COL6A5, COL6A6, COL7A1, COL8A1, COL8A2, COL9A1, COL9A2, COL9A3, COLEC10, COLEC11, COMP, CORT, CP, CPA1, CPA2, CPA4, CPA5, CPA6, CPAMD8, CPB1, CPB2, CPE, CPN1, CPN2, CPQ, CPXM1, CPXM2, CPZ, CR1L, CRB1, CRB2, CREG1, CREG2, CRELD2, CRH, CRHBP, CRIM1, CRISP2, CRISP3, CRISPLD1, CRISPLD2, CRLF1, CRLF2, CRP, CRTAC1, CRTAP, CSF1, CSF2, CSF2RA, CSF3, CSF3R, CSH1, CSH2, CSHL1, CSN1S1, CSN2, CSN3, CST1, CST2, CST3, CST4, CST5, CST6, CST7, CST8, CST9, CST9L, CSTL1, CTHRC1, CTRB1, CTRB2, CTSB, CTSD, CX3CL1, CXADR, CXCL1, CXCL10, CXCL11, CXCL12, CXCL13, CXCL14, CXCL16, CXCL17, CXCL2, CXCL3, CXCL5, CXCL6, CXCL8, CXCL9, CYB5D2, CYTL1, DAG1, DAND5, DCD, DCN, DDR1, DEFA1, DEFA1B, DEFA3, DEFA4, DEFA5, DEFA6, DEFB1, DEFB103A, DEFB103B, DEFB104A, DEFB104B, DEFB105A, DEFB105B, DEFB106A, DEFB106B, DEFB107A, DEFB107B, DEFB108B, DEFB110, DEFB112, DEFB113, DEFB114, DEFB115, DEFB116, DEFB118, DEFB119, DEFB121, DEFB123, DEFB124, DEFB125, DEFB126, DEFB127, DEFB128, DEFB129, DEFB130A, DEFB130B, DEFB131A, DEFB132, DEFB134, DEFB135, DEFB136, DEFB4A, DEFB4B, DHH, DHRS11, DHRS13, DHRS4L2, DHRS7C, DIPK2A, DIPK2B, DKK1, DKK2, DKK3, DKK4, DKKL1, DMBT1, DMKN, DMP1, DNASE1, DNASE1L2, DNASE1L3, DPP7, DPT, DRAXIN, DSCAM, DSPP, EBI3, ECM1, ECM2, ECRG4, EDDM3A, EDDM3B, EDIL3, EDN1, EDN2, EDN3, EFEMP1, EFEMP2, EFNA1, EFNA4, EGFL6, EGFL7, EGFL8, EGFLAM, EGFR, ELN, ELSPBP1, EMC10, EMCN, EMID1, EMILIN1, EMILIN2, EMILIN3, ENAM, ENDOD1, ENDOU, ENHO, ENPP2, ENPP5, ENTPD5, EPDR1, EPGN, EPHA10, EPHA3, EPHB6, EPHX3, EPO, EPOR, EPPIN, EPYC, ERBB3, EREG, ERFE, ERVH48-1, ESM1, EYS, F10, F11, F12, F13B, F2, F3, F5, F7, F8, F9, FAM131A, FAM180A, FAM20A, FAM20C, FAM24A, FAM24B, FAM3A, FAM3B, FAM3C, FAM3D, FAS, FBLN1, FBLN2, FBLN5, FBLN7, FBN1, FBN2, FBN3, FCAR, FCGBP, FCGR3A, FCGR3B, FCMR, FCN1, FCN2, FCN3, FDCSP, FETUB, FGA, FGB, FGF10, FGF17, FGF18, FGF19, FGF21, FGF22, FGF23, FGF3, FGF4, FGF5, FGF6, FGF7, FGF8, FGFBP1, FGFBP2, FGFBP3, FGFR2, FGFR3, FGFR4, FGG, FGL1, FGL2, FIBIN, FJX1, FLRT1, FLRT2, FLRT3, FLT1, FLT3LG, FLT4, FMOD, FN1, FNDC1, FNDC5, FNDC7, FOLR1, FOLR2, FOLR3, FREM1, FREM3, FREY1, FRZB, FSHB, FST, FSTL1, FSTL3, FSTL4, FSTL5, FUCA2, FURIN, GABBR1, GAL, GALP, GAS6, GASK1A, GAST, GATD1, GC, GCG, GDF10, GDF11, GDF15, GDF2, GDF3, GDF5, GDF6, GDF7, GDF9, GDNF, GFOD1, GFOD2, GFRA4, GGH, GH1, GH2, GHR, GHRH, GHRL, GIP, GKN1, GKN2, GLB1L, GLB1L2, GLT1D1, GNAS, GNLY, GNPTG, GNRH1, GNRH2, GP2, GPC1, GPC2, GPC3, GPC4, GPC5, GPC6, GPHA2, GPHB5, GPLD1, GPR15LG, GPX3, GPX5, GPX6, GPX7, GREM1, GREM2, GRN, GRP, GSN, GUCA2A, GUCA2B, GZMA, GZMK, GZMM, HABP2, HAMP, HAPLN2, HAPLN3, HAPLN4, HBEGF, HEG1, HGFAC, HHIP, HHIPL1, HHIPL2, HHLA1, HLA-C, HMCN1, HMCN2, HMSD, HP, HPR, HPSE, HPSE2, HPX, HRG, HSD11B1L, HSD17B11, HSD17B13, HSPG2, HTN1, HTN3, HTRA1, HTRA3, HTRA4, HYAL1, HYAL3, IAPP, IBSP, ICOS, IFI30, IFNA1, IFNA10, IFNA13, IFNA14, IFNA16, IFNA17, IFNA2, IFNA21, IFNA4, IFNA5, IFNA6, IFNA7, IFNA8, IFNAR2, IFNB1, IFNE, IFNG, IFNK, IFNL1, IFNL2, IFNL3, IFNL4, IFNW1, IGF1, IGF2, IGFALS, IGFBP1, IGFBP2, IGFBP3, IGFBP4, IGFBP5, IGFBP6, IGFBP7, IGFBPL1, IGFL1, IGFL2, IGFL3, IGFL4, IGIP, IGLL1, IGLL5, IGLON5, IGSF1, IGSF10, IGSF21, IHH, IL10, IL11, IL12A, IL12B, IL13, IL15, IL15RA, IL17A, IL17B, IL17C, IL17D, IL17F, IL17RA, IL17RB, IL17RE, IL18BP, IL19, IL1R1, IL1R2, IL1RAP, IL1RN, IL2, IL20, IL21, IL22, IL22RA2, IL23A, IL24, IL25, IL26, IL27, IL3, IL31, IL32, IL33R, IL34, IL4, IL40, IL4R, IL5, IL6, IL6R, IL6ST, IL7, IL7R, IL9, IL9R, IMPG1, INHA, INHBA, INHBB, INHBC, INHBE, INS, INSL3, INSL4, INSL5, INSL6, ISLR, ISM1, ISM2, ITFG1, ITGBL1, ITIH1, ITIH2, ITIH3, ITIH4, ITIH5, ITIH6, ITLN1, ITLN2, IZUMO4, JAM3, JCHAIN, KAZALD1, KCP, KDR, KERA, KIRREL3, KISS1, KITLG, KL, KLK10, KLK11, KLK12, KLK13, KLK14, KLK15, KLK3, KLK4, KLK5, KLK6, KLK7, KLK8, KLK9, KLKB1, KNG1, KRTDAP, LACRT, LAIR2, LALBA, LAMA1, LAMA2, LAMA3, LAMA4, LAMA5, LAMB1, LAMB2, LAMB3, LAMB4, LAMC1, LAMC2, LAMC3, LBP, LCAT, LCN1, LCN10, LCN12, LCN15, LCN2, LCN6, LCN8, LCN9, LEAP2, LECT2, LEFTY1, LEFTY2, LEP, LEPR, LGALS3BP, LGI1, LGI2, LGI3, LGI4, LHB, LIF, LIFR, LILRA2, LILRA5, LILRB1, LIPC, LIPF, LIPG, LIPH, LIPI, LIPK, LIPM, LIPN, LOC102724971, LOX, LOXL1, LOXL2, LOXL3, LOXL4, LPL, LPO, LRCH3, LRG1, LRP8, LRRC17, LTA, LTBP1, LTBP2, LTBP3, LTBP4, LTF, LUM, LUZP2, LY6G5B, LY6G5C, LY6K, LY86, LY96, LYG1, LYG2, LYNX1, LYPD6, LYPD8, LYZ, LYZL1, LYZL2, LYZL4, LYZL6, MAMDC2, MAN2B2, MANF, MASP1, MASP2, MATN1, MATN2, MATN3, MATN4, MBL2, MDK, MEGF6, MEP1B, MEPE, MET, METRN, METRNL, METTL24, MFAP2, MFAP4, MFAP5, MFGE8, MGP, MIA, MLN, MMP1, MMP10, MMP11, MMP12, MMP13, MMP16, MMP17, MMP19, MMP2, MMP20, MMP21, MMP24, MMP25, MMP26, MMP28, MMP3, MMP7, MMP8, MMP9, MMRN1, MMRN2, MR1, MSLN, MSMB, MST1, MSTN, MUC1, MUC13, MUC15, MUC17, MUC19, MUC2, MUC20, MUC3A, MUC4, MUC5AC, MUC5B, MUC6, MUC7, MUCL1, MXRA5, MYDGF, MYOC, MZB1, NAPSA, NBL1, NCAM1, NCAN, NDNF, NDP, NECTIN1, NECTIN4, NELL1, NELL2, NENF, NETO1, NGF, NGRN, NHLRC3, NICOL1, NID1, NID2, NMB, NMS, NMU, NODAL, NOG, NOTUM, NPC2, NPFF, NPIPB15, NPIPB7, NPNT, NPPA, NPPB, NPPC, NPS, NPTX2, NPVF, NPW, NPY, NRCAM, NRP1, NRP2, NRTN, NTF3, NTF4, NTN1, NTN3, NTN4, NTN5, NTS, NUCB1, NUCB2, NXPE1, NXPE3, NXPE4, NXPH1, NXPH2, NXPH3, NXPH4, NYX, OBP2A, OBP2B, OC90, ODAM, ODAPH, OGN, OLFM1, OLFM2, OLFM3, OLFM4, OLFML1, OLFML2A, OLFML2B, OLFML3, OMD, OOSP1, OOSP2, OPRPN, OPTC, ORM1, ORM2, OSCAR, OSM, OSTN, OTOA, OTOG, OTOGL, OTOL1, OTOR, OTOS, OVCH1, OVCH2, OXT, P3H1, PAEP, PAM, PAMR1, PAPLN, PAPPA, PAPPA2, PATE1, PATE2, PATE3, PATE4, PCDH15, PCDHA1, PCDHA10, PCDHA6, PCOLCE, PCOLCE2, PCSK1N, PCSK5, PCSK6, PCSK9, PCYOX1L, PDCD1LG2, PDGFA, PDGFB, PDGFC, PDGFD, PDGFRL, PDYN, PENK, PF4, PF4V1, PGA3, PGA4, PGA5, PGC, PGF, PGLYRP1, PGLYRP2, PGLYRP3, PGLYRP4, PI15, PI16, PI3, PIGBOS1, PIGR, PILRA, PINLYP, PIP, PKDCC, PLA1A, PLA2G10, PLA2G12A, PLA2G12B, PLA2G15, PLA2G1B, PLA2G2A, PLA2G2C, PLA2G2D, PLA2G2E, PLA2G2F, PLA2G3, PLA2G5, PLA2G7, PLA2R1, PLAC1, PLAC9, PLAT, PLAU, PLAUR, PLG, PLGLB1, PLGLB2, PLTP, PLXDC1, PLXNB1, PM20D1, PMCH, PMEL, PNLIP, PNLIPRP1, PNLIPRP2, PNLIPRP3, PNOC, PODN, PODNL1, POMC, PON1, PON3, POSTN, PPBP, PPT1, PPY, PRADC1, PRAP1, PRB1, PRB2, PRB3, PRB4, PRCD, PRELP, PRF1, PRG2, PRG4, PRH1, PRH2, PRL, PRLH, PRLR, PROC, PROK1, PROK2, PROS1, PROZ, PRR27, PRR4, PRSS1, PRSS12, PRSS2, PRSS22, PRSS23, PRSS27, PRSS3, PRSS33, PRSS35, PRSS36, PRSS37, PRSS38, PRSS48, PRSS51, PRSS53, PRSS54, PRSS57, PRSS58, PRSS8, PSAP, PSAPL1, PSG1, PSG11, PSG2, PSG3, PSG4, PSG5, PSG6, PSG7, PSG8, PSG9, PSORS1C2, PSPN, PTGDS, PTH, PTH2, PTHLH, PTN, PTPRZ1, PTX3, PTX4, PVR, PXDN, PXDNL, PYY, PZP, QPCT, QRFP, QSOX1, QSOX2, R3HDML, RAET1E, RAET1G, RARRES2, RBP3, RBP4, REG1A, REG1B, REG3A, REG3G, REG4, RELN, REN, RESP18, RETN, RETNLB, RLN1, RLN2, RLN3, RNASE1, RNASE10, RNASE11, RNASE12, RNASE13, RNASE3, RNASE4, RNASE6, RNASE7, RNASE8, RNASE9, RNASET2, RNLS, RS1, RSPO1, RSPO2, RSPO3, RSPO4, RSPRY1, RTBDN, S1PR3, SAA1, SAA2, SAA4, SBSN, SBSPON, SCG2, SCG3, SCG5, SCGB1A1, SCGB1C1, SCGB1D1, SCGB1D2, SCGB1D4, SCGB2B2, SCGB3A1, SCGB3A2, SCN1B, SCPEP1, SCRG1, SCT, SCUBE1, SCUBE2, SCUBE3, SDC1, SDC4, SDF2, SECTM1, SELENOP, SEMA3A, SEMA3B, SEMA3C, SEMA3D, SEMA3E, SEMA3F, SEMA3G, SEMG1, SEMG2, SERPINA1, SERPINA10, SERPINA11, SERPINA12, SERPINA3, SERPINA4, SERPINA5, SERPINA6, SERPINA7, SERPINA9, SERPINB2, SERPINC1, SERPINE1, SERPINE2, SERPINE3, SERPINF1, SERPINF2, SERPING1, SERPINI1, SERPINI2, SFRP1, SFRP2, SFRP4, SFRP5, SFTA2, SFTPA1, SFTPA2, SFTPB, SFTPD, SHBG, SHH, SIAE, SIGLEC1, SIGLEC10, SIGLEC6, SIRPD, SLAMF1, SLIT1, SLIT2, SLIT3, SLITRK1, SLPI, SLURP1, SMIM29, SMIM43, SMOC1, SMOC2, SMPD1, SMPDL3A, SMPDL3B, SMR3A, SMR3B, SNED1, SOD3, SOFU1, SORL1, SOST, SOSTDC1, SPACA5, SPACA5B, SPACA7, SPAG11A, SPAG11B, SPARC, SPARCL1, SPATA20, SPATA6, SPINK1, SPINK13, SPINK14, SPINK2, SPINK4, SPINK5, SPINK6, SPINK7, SPINK8, SPINK9, SPINT1, SPINT3, SPINT4, SPMIP8, SPOCK1, SPOCK2, SPOCK3, SPON1, SPON2, SPP1, SPP2, SPRING1, SPX, SRGN, SRPX2, SSC4D, SSC5D, SST, STATH, STC1, STC2, SUSD4, SVEP1, TAC1, TAC3, TAC4, TAFA1, TAFA3, TAFA4, TCN1, TCN2, TCTN1, TECTA, TECTB, TEK, TEX101, TEX264, TF, TFF1, TFF2, TFF3, TFPI, TFPI2, TG, TGFA, TGFB1, TGFB2, TGFB3, TGFBI, TGFBR3, THBS4, THEM6, THPO, THSD1, THSD4, THSD7A, TIMP1, TIMP2, TIMP3, TIMP4, TINAGL1, TLL1, TLL2, TMEFF2, TMEM25, TNC, TNFRSF11B, TNFRSF18, TNFRSF1A, TNFRSF1B, TNFRSF25, TNFRSF6B, TNN, TNR, TNXB, TOR2A, TPSAB1, TPSB2, TPSD1, TREM1, TREM2, TREML4, TRH, TSHB, TSKU, TSLP, TSPEAR, TTR, TWSG1, TXNDC16, UCMA, UCN, UCN2, UCN3, ULBP2, UMOD, UQCC6, USH2A, UTS2, UTS2B, VASN, VCAN, VEGFA, VEGFB, VEGFC, VEGFD, VGF, VIP, VIT, VMO1, VSTM1, VSTM2A, VSTM4, VTN, VWA1, VWA2, VWA3A, VWA5B1, VWA7, VWA8, VWC2, VWC2L, VWCE, VWDE, VWF, WFDC1, WFDC10A, WFDC10B, WFDC11, WFDC12, WFDC13, WFDC2, WFDC3, WFDC5, WFDC6, WFDC8, WFDC9, WFIKKN1, WFIKKN2, WIF1, WNT1, WNT10A, WNT10B, WNT11, WNT16, WNT2, WNT2B, WNT3, WNT3A, WNT4, WNT5A, WNT5B, WNT6, WNT7A, WNT7B, WNT8A, WNT8B, WNT9A, WNT9B, XCL1, XCL2, ZG16, ZG16B, ZP1, ZP2, ZP3, ZP4, ZPBP, ZPBP2
